Paper: PMC7257779
Gene lists read by software from the paper's tables and supplementary files (Rummagene). Names were converted to human gene symbols, whatever the organism studied; row order is not kept.

Column: fimmu-11-01041.nxml--PRRs
Caption: receptors (PRRs), several of which but not all, have been identified in BECs (5) (**Table 1**)  Pattern recognition receptors (PRRs) and pathogen-associated molecular patterns (PAMPs) involved in the recognition of Aspergillus fumigatus by bronchial epithelial cells and the consequences of their activationDectin-1TLR2MRUnknownTLR3TLR4TLR9Pentraxin 3
Genes (5): NR3C2, TLR2, TLR3, TLR4, TLR9
